Paper: PMC11801220 (part 2 of 4)
Gene lists read by software from the paper's tables and supplementary files (Rummagene). Names were converted to human gene symbols, whatever the organism studied; row order is not kept.

Column: NIHMS2038999-supplement-14.xlsx-Exc-MAFA-gene
Genes (221): CAMK1D ZNF536 LRRC7 PIEZO2 GRIN3A RAPGEF5 CALM2 NCAM2 SETBP1 VAT1L SLC35F3 ADCY2 DNM1L CSMD3 ACTN2 LRP8 LGI2 FRMD4B ANO4 GABRB3 ASAP1 THRB MYT1L MEIS1 RBFOX1 GRIA1 SF1 GRIN2B JPH4 SV2C WSCD2 NSG1 UNC79 CDH13 MAML2 AHDC1 DLGAP3 DPP10 SYNE2 APP DSCAM DOCK10 CALN1 KLHL29 PKD2 PGCKA1 ADARB1 WDFY2 NTM KIAA1549L KCNC2 KCNIP1 AHI1 MYO1E CSMD1 EBF1 BRWD1 PREX2 CDC42 CNTN3 SORCS1 GPC6 CHSY3 PPP3CA ATP1B1 CDK7 TPM1 PTPRT SFMBT2 SHISA6 MPPED2 RHBDL3 RPS6KA2 CABYR PARM1 ANKRD44 EFNA5 ENPP2 PHKA2 PRICKLE2 SH3PXD2B LRRTM4 NAV3 SLC24A4 ZNF804A FLRT2 DLG2 SOCS2 NXPH1 ZDHHC22 RBMS1 CASK RYR2 YME1L1 TNIK FAR2 LIMCH1 PCDH15 TRPC4AP CAMK2A TRHDE UBR5 ANK3 CERS4 DCC RGS6 HDAC9 NAP1L1 LAMB1 ZMAT4 CNTNAP2 DGKG EPHA5 LRRC4C KCNMA1 SYT9 MTUS2 CLVS1 ADAMTSL1 ACSL4 ARHGEF28 CPNE4 TMEM132B C1QTNF7 GRM7 AP1B1 ZNF608 PTPRO SGCZ CELF2 TLN2 KCNT2 CMYA5 LANCL1 SEMA6D RBMS3 PEX5L IL1RAPL1 GRID2 FAM135B RIMS2 NSG2 CACNA1A KCND2 SERPINE2 GRIN2A E2F3 COL11A1 NRP1 SH3KBP1 PTPRR OTOF TEX2 TNRC6C ANO3 DACH2 SYT6 ERBB4 KHDRBS2 NOS1AP LRRN2 CSMD2 SCN5A NRXN1 PEAK1 GFRA1 KCNH5 GPC3 TSHZ2 DPP6 NMNAT2 DSCAML1 CDH8 AJAP1 FAT4 NTN4 CPNE5 HECW1 VSNL1 CYLD ASTN1 LINGO2 PLCB1 B3GAT1 SON ZBTB20 OSBPL6 CHGB PLXNA4 MATN2 CRADD MGAT4C ZC3H15 PTPRB PCDH9 BCL11A OPCML ARHGAP20 SGK1 NTRK2 GPR158 HMCN1 PDE4D ZNF804B PLXDC2 ELOVL5 YPEL2 PSD3 CDH4 KCNQ5 EXT1 AUTS2 NRXN3 PARD3B OVGP1 TRPM3 TSPAN13 PLEKHH2 UNC5D EPHA7 LRP1B

Column: NIHMS2038999-supplement-14.xlsx-Exc-NTS-gene
Genes (176): PLXNA2 CALB1 MGAT4C TMOD2 PLPPR1 SCG5 CNTN3 KIAA1217 AFF3 SYNDIG1 CSMD1 TSPAN14 MAPK4 ZNF804A RALYL SLC35D1 PEX5L GABBR2 NELL1 TMEM45B GALNT13 NPSR1 OTOF GOLIM4 TSHZ3 DOCK10 B3GAT1 GRIA4 GRIK2 ETV6 ETS1 NTNG1 SGMS1 PTPRD PPP2R2B GABRA5 CACNA2D3 ZFPM2 ZFYVE9 ADGRL3 CADM2 KCTD8 GPHN TRAF3 DCLK1 COL11A1 DAPK1 DSCAML1 CDH18 GALNTL6 THSD7A CNTN6 RYR3 SORCS1 PTPRK TIMP2 SYNPR NEDD4L SPARCL1 LTBP1 ZNF804B CACNA1D VSTM2L KCNMA1 CHRM3 GLRA3 CEP350 ADAMTS16 NUDT3 DMD SATB1 KCNIP1 NTS EGF GRID2 ELMO1 TMEM132D BCL2 KCNC2 PTCHD4 CACNA2D1 EXT1 SPOCK3 OSBPL10 CCSER1 DLG2 NKAIN3 LRRTM4 PTPRN2 GNAS AKAP6 CDK17 RYR2 IL12RB2 PLEKHA5 GABRB1 KHDRBS2 CA10 IDE KCNQ5 PCSK2 UNC5D DPP6 SHISA9 LIMA1 SYN3 SORL1 FRMD3 THSD7B ASAP1 GRIK4 CALM1 ST6GALNAC5 KALRN CGNL1 HS6ST3 CROT GABRA4 ANKRD55 TGFBR3 FAM184A KCND3 KIF26B GRIA1 PLCB1 C11orf87 FSTL5 CNTN5 GRIN3A CAMK1D HOXB6 ATP10A AHI1 KCNIP4 DAAM1 ADCY8 SEMA6D DAAM2 TMOD1 GRM1 GPC5 C1QL3 GALNT14 MAST1 PLD5 DLGAP2 MAP3K4 FGF14 PTPRT USP29 OSBPL1A GRIA3 BCL11A HS3ST5 SLC24A4 PDZRN4 NWD2 LINGO2 ZDHHC3 ABCB4 NLGN1 SMARCA2 GRIA2 LRRTM3 TSHZ2 PTPRM SLC12A3 TENM2 KLF7 LRP1B NETO2 CNTNAP2 CPNE9 MAGI2 ANK2 PARP1

Column: NIHMS2038999-supplement-14.xlsx-Exc-SNTB1-gene
Genes (195): DGKB NAV2 SYN3 MDGA2 KIRREL1 CAMK1D EPHA10 DTNA FRMD4B RGS9 GRIA3 ANO4 CGNL1 CNTNAP2 SLC12A3 MGAT4C KCND3 MAN1A1 KIF26B EFR3A AHI1 OTOGL DCC MYOCD CDH8 SYN2 LRRTM4 CHRM3 PTPRK SPOCK3 CPNE8 AGBL4 ZNF385B KCNT2 PCDH15 KCNIP4 KCNMA1 DOK6 USP54 HS6ST3 BRINP3 GRIK2 INPP4B SORCS1 NEGR1 NETO2 ALPK1 KCNH8 OLFM3 SNCAIP SYNPR PDZRN4 OTOF PRKCA ABLIM1 ARL15 NWD2 PLPP4 PTPRM ANK3 MAP2 ANO3 SEMA6D FAM184B KCTD16 PPFIA2 LGI1 TEX15 PEX5L CNTN4 CDK17 GRIA4 SEMA6A CLSTN3 CTNNA2 APP GRID2 CFAP69 ATP2B1 PLPPR1 RHBDL3 DLG2 AK5 DLGAP2 MAP1B LRP1B GRIN3A CNTN5 MYCBP2 FGF12 HS3ST4 TENM2 SGCZ LAMA4 PLD5 MPPED2 MCTP2 SHC3 ZBTB20 OSBPL10 DAB1 PLEKHA5 TMEM132B NR2F1 CTTNBP2 OPCML GPC6 CALN1 COL11A1 DENND2C SAMD4A ABLIM2 COLGALT2 MTF2 SNTG1 CDH18 KCND2 SETBP1 PTPRT SNTB1 ERC2 NEDD4L KIAA1217 GRM1 B3GALT1 PRKCB CUX2 DPP10 ANKS1B KIF13A CACNA1C PPP1R12B SLC44A5 AMPH ADGRB3 KIRREL3 DNM3 LRRTM3 CADM1 SEL1L3 ADCY2 TMEM132C GPC5 RBFOX1 AFF3 MSI2 PTPRQ NCAM2 GABBR2 IL1RAPL1 IGF1R PALLD DACH1 LHFPL3 NKAIN2 HS3ST5 TNIK CSMD3 RGS7BP SLC24A3 GPHN GARNL3 FGF14 KCNC2 DYNC1I1 SPHKAP SUSD4 GRM7 PRKCG ZEB1 BCL11A OTUD7A ZNF804B NLGN1 GNAL LINGO2 EPHA6 MAGI2 KCNIP1 ZMAT4 THSD7A COL23A1 PKNOX2 NRCAM GNAS GRIA2 FSTL5 SRGAP3 FRMPD1 ASAP2 CDKL4 SYT1 CALB1 KCNQ5 NECAB1

Column: NIHMS2038999-supplement-14.xlsx-Exc-PBX3-gene
Genes (105): CA10 GLRA2 TRPM3 SPOCK1 FNDC1 EVA1A HS3ST4 SH3RF1 ADAMTSL3 NDST3 GRM7 LUZP2 SLIT2 PRUNE2 CTNND2 GRIK2 CTTNBP2 MDGA2 ERBB4 KCNIP1 GPR158 MEIS2 ANK1 GPC5 PBX3 CENPF ANTXR2 SHISA9 CNTFR SDK1 MGAT4C CNKSR2 SATB2 CDH4 KCNH8 NXPH1 GRIA1 KCNIP4 CDH8 GFRA2 RAB3C UNC5D NAV3 NWD2 GRIK1 TCF4 ANTXR1 NFIX ADAMTS14 GPR139 PID1 NFIA MCTP1 ARHGAP6 ADAMTSL1 ST6GALNAC5 PLD5 PTGFRN BRINP1 EBF2 UNC5C GRIA2 SEZ6L KIRREL1 PLCB1 TSHZ2 ARL15 ADGRL3 RBMS3 INSC SLTM RYR3 KIRREL3 CDH18 RTN4RL1 SSBP2 CSMD1 CDH23 RUNX1T1 DACH1 NRP1 PCSK2 EBF1 CACNA1C RORB VWC2 GRM3 GLRA1 ZNF804B SPSB4 RGS6 KCNQ5 SYT7 ATP6V1C2 PCSK6 PRICKLE2 WNT7B CHST8 NRXN3 PTPRK SYT1 KCND3 SEMA6D PCDH15 B3GALT1

Column: NIHMS2038999-supplement-14.xlsx-Inh-CACNA2D3-gene
Genes (270): SORCS3 CDHR3 C1QTNF4 EPHA10 MITF ASIC2 PHF19 SYT10 GABRB1 NIPAL2 ZRANB2 ADAM23 PLCB1 TMEM132B OSBPL3 SCG2 ATG7 ZMAT4 PCCA CFAP54 ADGRB3 GABRA2 PPP3CA RELN BAIAP3 CPNE5 CACNG4 FRY CDH3 TMTC2 CACNA1E GRM8 PGM1 PRR16 NELL2 PRKCG CDH12 LGI2 PBX4 GABRG3 DOCK4 PPFIA2 PPM1E ADAMTSL1 CSMD1 PFKP PTPRF TMCC3 KLHL24 CRTAC1 CDH20 SLC17A6 GRM3 ABCC8 TMEM178B SNRNP48 ZFHX4 MCC CACNA2D1 UTRN PLCB4 PTPRK SLC24A4 PLD5 SH3D19 ADGRL2 SYN2 MTUS2 MAP3K5 HIPK2 EXT1 CEP112 ERBB4 PREX2 KCNAB1 PDZRN4 CIT NRG3 ASIC1 HERC1 NKAIN3 TSHZ2 KLHL32 FAIM2 ADARB2 AUTS2 N4BP2L1 GSG1L ELFN1 SPARCL1 SYT16 ASTN2 SEMA3E SERPINE2 IL1RAPL2 DPF3 SHISA9 DLGAP2 DAB1 LDB2 SLC2A13 ARHGAP26 TMEM132D SPHKAP DPYD NELL1 NBEA PEX5L GRIA4 SPTAN1 PTPRZ1 CAMKV SSBP2 ADARB1 ESRRG PRMT8 SHISA6 RGS7BP PTPRN2 PARP8 ZBTB20 ELAVL3 ZNF462 FNBP1L GABBR2 KCNIP4 CORO6 RTN4RL1 MAN1A1 PLCL1 ST3GAL3 LOXL2 SCAPER GRIA2 ITGA8 NFATC1 ZNF804A PAM DAPK1 NDST3 GALNTL6 CNKSR2 CACNG2 FUT8 TRPC7 GRIP2 HCN1 GALNT16 OGT BRINP2 ERC2 NDRG4 BICC1 PCSK5 PDE4B CPNE4 LRRC4C HIP1 RTN1 NEDD4L GYS1 TENM3 EPB41L1 ZNF385B CHRM2 CACNA2D3 EPB41L4B MAPK4 CPNE8 CDH13 MAF SPOCK3 NFIB SYT9 ENOX1 SLC9A9 TRHDE GARNL3 FRMD5 CDH8 DOCK11 SYT7 APBA2 LMX1B COL4A6 HRH1 PAX2 SLC6A1 EBF1 ASAP1 ADAM12 GHR ELAVL2 CABP1 SYT5 RORA PIP5K1B TCF4 GALNT13 SNED1 SLC4A3 KCTD8 KCNIP2 ARHGAP21 KALRN CELF2 VAT1L TRPM4 MAML3 MEIS1 GRIK1 DGKH TANC1 RSRP1 PPARGC1A PTCHD4 PFKFB3 CLMP HS3ST4 SORL1 GNG4 MROH1 ANKRD6 EFR3A KIRREL3 HAP1 PENK GAD2 EFNA5 TLL1 ARPP21 PRKG1 PDSS1 DPP10 PTPRD DGKI APC GRIN2B AK5 MYRIP BDH1 TSPAN18 NRXN3 CACNB2 ATP1B3 KCNT2 UNC13C TMEM74 HTR1F PTPN3 SYT2 GAD1 ABAT OTOF STXBP6 PTPRE KHDRBS3 GPC5 TMEM163 CDS1 CAMK4 NOS1 VWC2L RALYL CEP83 DSCAM BRD9 GAP43 ARHGAP6 MYO16

Column: NIHMS2038999-supplement-14.xlsx-Inh-SORCS1-gene
Genes (172): DGKG PDE4B ATP2B2 SACS SPOCK1 SHISA9 PHACTR2 CAP2 LSAMP PCDH17 FRMPD1 ZDHHC2 RBFOX1 MYO16 FHOD3 AGPAT4 CNTNAP2 RAB3C KALRN TMCC3 GABRG3 CGN SCN3A GRM1 TSHZ2 HPSE2 PTPRM CACNA1I GLRA1 GULP1 OLFM3 ADARB1 RHOJ ARNT2 C8orf34 PDE1C FAM184B RAI14 CRIM1 TMEM163 NRN1 PTPRD NTNG1 KCND3 SLC17A6 RAMP1 ADAMTS3 LMX1B VWA5B2 DLGAP1 LDLRAD4 CDH22 HTR1F RHBDL3 SFXN5 SNPH CACNA2D1 MAP2K5 CACNG3 IL1RAPL1 RALYL CFAP54 ADARB2 DCC TJP1 SORCS3 COL19A1 SRGAP1 GALNTL6 SYT16 NFIA EBF2 KCNIP3 EBF1 AIFM3 GRIA3 CDH12 SSBP2 PCDH15 NEGR1 PDE3A USP29 LITAF RASGRF2 TNR UBE2E2 LUZP2 STK39 SHISA6 GRIA4 ATP2C1 LDB2 CPNE8 ARHGAP6 MAML3 ATP8A2 SYT5 ZEB2 ENPP2 MTSS1 PRKG2 CLSTN2 KCNIP1 SV2C KCNT2 AHI1 MEIS1 ZBTB16 TMEM132C PLXNA2 CPNE4 PPFIA2 PTPRK CSTF2 GPATCH8 DNER KIAA1217 ASIC2 PRKCG ERC2 KHDRBS2 GRM3 SYT10 ACAN SPATS2 PLPP4 OXCT1 SNRPN EPHB1 HACE1 SYT9 TANGO2 CAMTA1 UNC5D BCL2 ARHGEF28 MGAT4C MAN2A1 GRIK1 ARPP21 KCNQ5 TSPAN18 CACNG4 ARSB NELL2 PRKCA SPHKAP CHL1 EBF3 L3MBTL4 PTPRN2 KLHL1 SLC35F1 RORB ANK3 BAIAP3 CAMKV ADCY8 BEND6 SORCS1 NDST3 RELN SH3RF3 SORBS2 RUNX2 EPHA10 SCN3B ELFN1 ZNF804B AUTS2 LYST NAV3

Column: NIHMS2038999-supplement-14.xlsx-Inh-PDZD2-gene
Genes (147): PEX5L PCDH7 ZBTB20 SORCS1 CAMK1D RORA PLCXD3 CSMD3 RHBDL3 PDE4B RAB3C KCND3 R3HDM2 ENPP2 EBF3 UBE2E2 CDH12 ARPP21 SATB1 KANK4 GRIK2 TOX NELL1 DMD RBMS1 AIFM3 ARNT2 NIN EPHB1 GRIN3A DPYD NETO1 SNCA TSHZ3 TMCC3 HCN1 L3MBTL4 LHFPL3 ERBB4 DNER EFNA5 CACNA2D1 ASTN2 CNTN4 CPLX2 ALCAM MAML3 NTNG1 OTOF GABRB1 SLC17A6 KCTD8 CFAP54 AJAP1 RALYL KCNT2 COL19A1 GRIN2B MTSS1 UBASH3B ZDHHC14 IFT81 KIF26B DSCAM PHACTR2 EPHA5 ZEB2 ABCC3 IL1RAPL1 ARHGAP26 GRM1 KCNIP4 SLC24A4 DPP6 MSI2 INPP4B CPNE8 NECAB1 ST3GAL3 CACNG4 RELN ASIC2 MEIS1 CAMKV PIK3R1 SV2C ARHGEF28 AUTS2 ATP11C EBF1 PLPP4 CAMK2B ARHGAP29 RYR3 OXR1 GLRA1 CALN1 CDH7 MPPED2 TENM3 ROBO1 SYNE1 EBF2 RYR2 CNTN3 ADARB2 LUZP2 PLD5 NXPH1 SCN3A CTNNA2 TTN EPHA6 NELL2 SHISA9 CEP83 NEGR1 PPFIA2 SPARCL1 GRIA3 SYNPR FMN1 CAMTA1 PDZD2 NAV3 CCDC141 RIMBP2 SIDT1 TRPS1 KCNH7 KIAA1217 LMX1B KHDRBS2 CSMD1 NBEA ATP2B1 SLC4A4 SYT16 CPNE4 MGAT4C PRKD1 PRKG1 DLGAP1 DGKH CAP2 TENM2 DOT1L

Column: NIHMS2038999-supplement-14.xlsx-Inh-NPY-gene
Genes (140): MMP16 SGCZ SPHKAP RELN LMX1B PDZD2 MCCC2 SNCAIP RALYL CNTN5 TMEM117 KLHL1 NRCAM MN1 SOX5 TENM3 AKAP13 CD82 TRIM71 UBASH3B AFAP1L2 UBAP1L ANKRD24 NYAP2 EBF2 CACNA2D1 PLD5 PTPRE SYT7 DNAH10 LUZP2 PHACTR1 CELF2 RORB PTCH1 GALNT13 TSHZ3 SMARCA2 MAML3 HS6ST3 AUTS2 SYT1 ADAMTS20 GABRA5 FAT3 PTCHD4 KMT2C CNTN6 SH3GL2 PLEKHA2 ADAMTS2 CDH10 PBX1 ANO4 ZFHX4 SPOCK1 TMEM163 GRIN3A CEP112 RNPC3 ZNF385B SLC17A6 UNC80 DLC1 NTRK3 CAMKV DUSP10 ROBO1 UTRN DNAH8 SH3PXD2A FRMD4B FRMD4A C8orf34 SCN9A CPNE9 KIAA1549L STAC SSBP2 ARL15 INPP4B PTPRO ZIC1 GNAS RIMS1 FLRT2 GRIN2A LDB2 CA10 GRB14 SPSB1 BCL2 SORCS1 STMN2 EBF1 FANCC NEDD4L CD109 FGF12 JUN HS3ST4 PDE1A SYNE2 CNTN3 CHRM5 MAGI3 IRAK1 PLCH1 SLIT2 ASIC2 TENM2 RGS7 LRP1B HOXA9 EML6 ZFHX3 PREX2 CACNA1D SDK1 FOXN3 SLIT3 COL23A1 ALCAM KCND2 SEMA6A GRIK3 SPON1 MOXD1 MCTP2 HTR7 PCCA VSNL1 BMPER KCND3 CDK5RAP2 SUGCT PCSK2 MEIS1 CHL1 HOXC4

Column: NIHMS2038999-supplement-14.xlsx-Inh-MEF2C-gene
Genes (92): DMD NBEAL1 LDB2 CHD5 GRID1 CNTN3 EBF1 NTRK3 LIMA1 PCDH15 CDH13 FRMPD4 CELF4 GRIK2 SRRM4 SRRM2 CDH8 EZR PHACTR1 DSCAM SLC35F4 MPPED2 RECK GRIN1 NKAIN3 KCNN3 PRR16 TENM2 HOMER1 STAU2 CACNA2D1 NEDD4L CLSTN2 EBF3 EBF2 PRKD1 RSRP1 SLC6A11 LMX1B SYN3 SYTL2 LAMA1 ZNF804B NETO1 LTBP1 ASIC2 SLC24A4 CA10 SV2C NXPH1 EDIL3 KCNIP4 PTPRD ESR1 ERBB4 GAB2 KIRREL3 TRPS1 MAPK4 CADPS2 RORA VAV2 UBXN7 CFAP54 SHISA6 IFITM10 RAPGEF2 VWC2 CDH18 SNTG1 LIX1 HCN1 TSHZ3 COL25A1 CAMKMT NECAB1 GRID2 SERPING1 EYA2 SLC6A1 ARHGAP6 CSMD2 ZBTB16 GALNT18 NRP1 SGCD VSTM2L AHI1 VWA5B2 CNTN4 TRPM3 NCKAP5

Column: NIHMS2038999-supplement-14.xlsx-Inh-NXPH1-gene
Genes (253): NGEF KCNC2 ATP1A2 SLC35F1 GRIP1 NTNG1 EPHB1 PCDH9 TRPC5 FAT3 KIAA1549L ARPP21 TMEM255A PEX5L GPR158 CTTNBP2 SHISA9 PTPRZ1 PCP4L1 CCSER1 PRKCE PTPRD UNC5C SYNDIG1 CABP1 ITM2B BACH2 RYR3 WWP1 GALNT18 MBOAT2 FNIP2 NPEPPS GABBR1 KCNMA1 CRTAC1 RAPH1 NCOA7 CACNA2D1 WDR47 KIT TSHZ3 ODF2 SYT10 GRINA SNX29 VSTM2L TSPAN15 SGCD TPM4 DCLRE1C SORCS3 MTCL1 TNKS GRID1 GAD1 ZNF423 VSNL1 PARD3 CHRM3 CNTN5 FNDC1 B3GALT1 PRKCB LUC7L2 SPOCK1 APBA1 ATRNL1 BRINP3 IL1RAPL1 BCL11B LRRC1 SORCS1 RNF150 PRKAG2 NCALD LRP1B KCND2 PTN RUSC2 CUEDC1 BBX EPHB2 EBF2 MGAT5B PTPRF UNC13B KCNAB1 AK5 CA10 ADGRB3 RUNX1T1 CNTN4 PLCB1 TOX FRMD4A GRM5 GALNT1 SNTA1 GREB1L FRZB WNK1 NTRK2 SERINC1 CUL3 RAP1GAP2 FRMPD4 CELF4 RPH3A DYNLL2 NPTX1 DSCAM SEZ6 SDC2 CNTN3 GRIN3A SRRM3 RHBDL3 VWA3A CDH13 MAML3 DGKB PPM1E KCNH7 SOX5 DKK3 NXN RORA KANK1 DMD NPAS2 SEMA3F LGI1 LMX1B GUCY1A2 PCDH7 PAM PPFIBP2 GALNTL6 MEF2C RASAL2 DLGAP1 CACNB2 LUZP2 GPC5 RBM25 SYT4 PCSK2 CLSTN3 PRR16 EBF3 SALL3 MSI2 TMEM132C ATP1B1 FGF14 ARHGAP31 CELF2 PCSK5 NEDD4L ARID5B ABLIM1 CSPP1 SLC35F4 LY6H EYA3 RGS10 NWD2 LDB2 PAWR ME3 NMNAT2 SREBF2 SLC6A11 GRID2 ANKRD6 RYR2 GBX1 MEF2A OSBPL3 NRP1 GRM1 STAC FMNL2 LRFN5 DNER ASTN2 RORB NRBP2 SLC44A5 KCNQ3 MTMR10 CACNA1E STK32A MAGI2 LRRC4C PDE4D NECAB1 SYT1 CACNA2D3 GSAP C8orf34 RTN1 ZNF521 FLRT1 NKAIN2 SCG2 CACNA1D TBC1D8 HS6ST3 BAIAP3 TMEM184B PDE4B RAPGEF4 CNTN6 TRPM3 DAPK1 CPNE6 DSCAML1 ZNF804A NXPH1 DGKI KCND3 SERPINE2 BCL11A NTRK3 PLEKHD1 MAPK10 SLC6A1 MAN2A2 SUSD4 ZDHHC14 TNFRSF19 SORBS2 UNC13C VAV2 AFF3 PRKCQ SCN1A CLCN5 NOL4 SV2A MDGA2 STK10 ERBB4 NYAP2 TMEM178B FSTL5 GULP1 MGLL PRKCD SYT11 KHDRBS2

Column: NIHMS2038999-supplement-14.xlsx-Inh-PDYN-gene
Genes (191): HS3ST5 CACNA1A MCTP1 ADGRL3 FAM184A LRP1B AIFM3 RGS7 PTCHD4 FSTL5 PTPRD GRIN3A PDE3A OPCML IQSEC3 SLC39A11 SOX5 MEIS1 OTOF EDIL3 LAMA2 KCNH8 CCDC187 NOS1 CTNNA2 GRM3 PLXNC1 LDB2 CACNA2D1 GFRA2 SGCZ C8orf34 ADAMTS15 CDK14 SLC8A1 ARHGAP6 SHISA6 NR3C2 CSMD3 PLCE1 SLC1A1 PCDH15 INHBA MAN2A1 SCN1A SNTG1 GRIK2 HECW2 ANO5 KBTBD12 CPNE8 GLP1R RGS6 SYN3 PRKCB PCSK2 MBNL3 MAGI2 ARNT2 SLC24A3 ZMAT4 TMEM132C HCRTR2 CHSY3 RPS6KA3 NTRK3 ROBO2 SSBP2 CHST9 PRKCA GPM6A RUNX1T1 ACTN2 SCG3 COL6A3 UNC13C EPB41L4B ZBTB16 SERTAD4 DACH1 NKAIN2 CHRM3 KCNH5 PLXNA4 ADAMTS16 ARHGAP15 SH3D19 MDGA2 P3H2 GRID1 NEDD4L GABRA5 ANK1 DSCAM RTN4RL1 PBX3 VSNL1 CDH8 KCNJ3 SLIT3 PTPRM GRIA2 RELN EBF2 LIN7A PRDM11 UBASH3B PTPRK CDH6 FRAS1 SORL1 TMEM163 CALB1 SLC2A13 EPHA3 ADRA1A ZEB2 SLC35F4 PGR MAPK4 RREB1 RPH3A CDH13 TCF7L1 NFIB BCL2 SYNPR TENM1 NEGR1 CSMD1 KCNT2 CCSER1 LIMCH1 ARPP21 ATRNL1 SGPP2 GRIN2A SCG2 PITPNM3 NLN FAM163B PDE4B SLC7A14 VWA5B1 TMCC3 ZNF536 PBX1 PARM1 OSBPL10 B3GLCT PDZD2 DYNC1I1 ATP10A FUT9 CUX1 DPP6 FARP1 KIRREL3 SLC17A6 ATXN1 RORA RNF152 SYNE1 TENM2 CHRM2 SNTB1 NRXN3 PRR5L GALNTL6 FAM20A UNC5D ZFPM2 SVIL NELL1 TENM4 LRRC4C APBA1 GRIK1 OXR1 FAM135B MAP3K5 HCN1 SGCD ANO4 PIP5K1B GSAP PTPRN2 SORCS3 KCNC2 AK5 EEPD1

Column: NIHMS2038999-supplement-15.xlsx-Exc-BNC2-gene
Genes (198): TEX2 GNG12 ARHGEF3 EEPD1 XYLT1 ADAM23 CELF4 SETBP1 SOX5 PKIB SYN3 MAN1A2 RGS7 PKP4 OPCML ADCY8 ATOSA LAMP5 LRP1B LHFPL4 PPP3CA DGKI ADAM12 DGKG PALLD RASGEF1B HS3ST4 STAT4 HDAC9 LRFN5 ADAMTS3 FAM124A TNS3 SUPT3H ATP2B1 SLC16A9 PAMR1 CDH18 VWC2L OLFM3 DBNDD1 NCAM2 ASAP2 DSCAML1 RAB3C SEMA3D CADPS2 ANK2 NDRG2 CDH11 VSNL1 SNTG1 LAMC1 GRIK1 HIP1 BCL11A SHISA6 FRAS1 LCORL GLRA2 NRG1 FGFR1 KLHL29 ARL5C SPIDR GSTCD PLPPR1 ADGRL4 GRM5 DLGAP1 CACNA1I DCC PPARD SYT4 ARHGEF40 CTNNA1 THSD7A TENM3 ADCYAP1R1 GULP1 C2CD4C LRRN3 AFF2 GUCY1A1 LRRC4C TACR1 TRPC5 SV2B ACYP2 NEGR1 SLIT3 PLPP2 ERICH3 ZRANB2 CRHR2 ZNF385B PHLPP1 TRIM58 FRMD4B FUT9 KCTD16 CAMK2A ARHGEF10L RNF112 GALNT7 RBM48 SESTD1 RIMBP2 PLPP4 ATP2B2 TRHDE GALNT17 FREM1 CHRM3 TAC1 CLSTN2 SYT16 SGCZ CALN1 LARGE1 SMIM12 THSD7B CHCHD10 PBX1 VOPP1 VPS13B PCDH15 CIT PLS3 COL13A1 TSHZ3 HECW1 AMOTL1 ABLIM2 IL1RAP HS6ST3 SPAG16 EGF EPHB6 GLIS1 CSMD1 BASP1 S100A10 ZNF804B LRRC55 TRHR CRTAC1 TAPBP GALNT18 ROBO1 KIAA1217 CNTRL STIM2 PSD3 IMMP2L GPAT3 CACNA2D3 ST6GALNAC5 COL25A1 ADAM28 FAM13C SEZ6L DMD ADARB2 NALF1 TSHZ1 DLGAP3 ZMAT4 KSR2 SMARCA2 ZC3H8 GRM1 NRCAM SLC7A1 GPR158 ZNF804A MYO16 NXPH1 FMN1 SHISA9 PRKAG2 LRRTM4 BNC2 RBMS1 IQGAP2 PCDH7 PLCB1 ARHGAP20 TNR OTOA ARRDC3 TRPC4 CCDC171 TIAM2 SLC1A2 CNTLN CDK14 ABCD4

Column: NIHMS2038999-supplement-15.xlsx-Exc-NMUR2-gene
Genes (206): GRK3 CHRM2 FNDC3B FRAS1 NMUR2 DOK5 NRG1 DOK6 DOCK1 RPH3A MGAT5B EPHA6 CNTNAP2 DPP10 ADARB2 RAI14 FOCAD KLHL1 OGFRL1 FAM184B SRPX XPR1 TRAF3 SH3GL3 SPON1 GRIN2A NPY5R ZNF608 FAT3 GRM3 CMTM8 LRRC4C DGKI GRM4 EGFLAM FOXN2 DENND5B PARM1 IQSEC3 SLC7A14 ZMAT4 PTPRB UTRN SEZ6L UNC13C PCSK5 PHLPP1 RSPO4 ADAMTSL1 ELAVL4 LRRC1 MPPED2 PREX2 SORBS2 TMEM132D PCDH7 VEZT RGS6 TRDMT1 CLVS1 PRR16 GPC6 MAST4 TIAM2 KCNC4 UNC5C RAB18 WSCD1 TTC39C GRIA4 PTPRR CCDC136 SEZ6 TRPM3 LCA5 NRXN3 SNX29 LRP1B TNRC6A SPTB LRFN5 FHOD3 ANKRD29 SPINK13 TNR TTC23L ROBO1 STRIP2 NALF1 ADCY1 GULP1 HCN1 NTM PRKCB TRPC5 LCORL TRPC7 ATP1B1 KCNH7 MYRIP MAOB TRIM25 PRICKLE1 SCN7A B3GALNT2 TMTC1 PLCXD3 PLXDC1 MGAM MEGF6 AFF2 SGCZ ERLIN1 TSPAN5 PLPP4 GLRA3 FBXO34 TMC2 ANK2 LIMCH1 EDA CACNA2D2 STAT3 CERS6 SYNPO2 SUSD4 LRP8 HS6ST3 EML6 EPHA4 CDH2 KALRN NPAS2 EEPD1 ADCY8 VSTM2A C1QTNF7 PPFIBP1 DPYD PCDH19 ADAM12 PLCB1 KCTD16 DNAJA4 CGNL1 TOX3 ABTB3 DPP6 LUZP1 LRRC23 GRM5 NRXN2 PARP4 PKP2 STAT5B PTPDC1 EXOC5 FMN1 ALPK2 SPOCK3 LPP TLE4 DCC ARMH4 PLXNC1 KCNJ6 TBC1D1 IGSF8 GAD1 CDH4 SCN8A KHDRBS3 NRSN1 DSCAML1 GALNT18 GRM1 TPD52L1 VSNL1 RAB3C RBP7 C3orf70 PAK5 PAM AK4 TEX9 GAD2 PSMG1 MEIS3 ADAM23 LLGL2 SPOCK2 NFAM1 SNTG1 DYNC1I1 FSTL4 AMPH SYN3 FLRT2 KIAA2012 CNGB1 ELMOD1 CARMIL1 LRGUK ROR1 ANO3 PGBD5

Column: NIHMS2038999-supplement-15.xlsx-Exc-NMU-gene
Genes (229): RYR2 IGF1R HECW1 CDC14A ST3GAL6 SIAH3 CD101 DMKN NRSN1 NAALAD2 PPARGC1A NTN4 SGCD GRIA1 TLE2 C5AR1 TMC3 SV2C PLCH1 KCTD16 XKR4 PAX2 ANO10 HDAC9 EPB41L4B IGSF3 PTPRG RGS9 UNC5C CRYL1 GNAS CEP85L FARP1 CHKA LRCH1 GALNT9 TSPAN8 DOCK6 MELK FASTKD1 ITGA9 ZFHX4 SLC4A4 SCN7A TRHDE MYSM1 GRM8 THSD7A RIN2 TSHZ3 XPC GALNT17 PHKA1 AMMECR1 NSUN7 INPP5F ERG MSRA MYOCD PAK5 ADAM22 LDLRAD3 NAAA NXPH1 GRIN2A ADCY3 PPM1L RASAL2 EDIL3 ENPP6 SLC35F1 RAB37 SSH2 RXRG LRRC38 GLI2 CDH2 KIT ECT2L FBXL7 PPM1H CHL1 BCL11A TACC1 FAM78B ANK1 FAH SLC27A6 MPP7 RRAS2 CLOCK ANO6 PIP5K1B NF1 LAMP5 DNAAF9 RPH3AL PTCHD1 ZNF804A ENTPD3 ZFAND6 NHS KLHL5 LASP1 SNX11 GRIA4 COBL IGSF21 BCL11B SLCO3A1 ACBD3 AKAP12 PDZD2 GULP1 CALD1 RNPC3 PRDM1 EPCIP SLC35F3 C1orf21 ADCY8 LRRTM3 MKNK1 CNTN5 SHANK2 OTUD7B PTPRU SETBP1 PELI2 HERC4 ANKRD44 CLIC5 LRRTM2 GREM2 DIAPH2 PLS3 DGKB HS6ST2 RORB SASH1 FREM1 SYTL2 TRPM2 GRIK1 PLB1 TBC1D4 RREB1 RGMA ADARB2 TLN2 NMU EPHA6 BPGM GAD2 EIF3H SLC25A13 TASP1 AGO3 RAPGEF2 CDH10 PCDH19 KIAA1217 GREM1 CDH18 DKK3 DMD HOXB3 VAV3 MGAT4C AEBP2 OTUD3 CORO1C TMEM132B TRIM9 MAGI1 CAP2 YPEL1 NREP SEMA6D NTNG1 CADM1 EPB41L3 PDCL2 MYO18B GALNT13 MPPED1 NCOA1 AUTS2 IL13RA1 CALN1 TRPC5 CDH4 SLC6A1 DCUN1D2 BACH2 OSBPL6 FRMD4A PDE8A ZNF804B ZNF706 ANO2 SERINC5 MYT1 PTGIS GTF2F2 GALNTL6 TIAM1 SNTG1 CCDC39 MYB WSCD1 NEK10 TLL2 KAT6B MTM1 TOX ATP1B1 PARP1 USH1C PID1 GLRA1 PTGFRN PCDH17 TRPC7 SPHKAP RNFT1 SNCA KCNH5 CREG2

Column: NIHMS2038999-supplement-15.xlsx-Exc-LMO3-gene
Genes (237): EPB41L3 ADARB2 CACNA1A MGST1 SUPT3H ST8SIA1 HIVEP2 WNT3A TOX3 MAP3K5 GABRG3 RASGRF2 DPF3 CPNE5 KAZN DMD EPS8L2 DEPTOR KCNH8 KIT CTDSPL MFHAS1 NRXN1 NTM DSCAML1 CDH4 CPNE9 ELMO1 CECR2 SNAP91 MSMO1 TULP4 EVI5 SLITRK5 CTPS1 ROR1 AKAP19 RHBDL3 NPPC MACROD2 NAPEPLD CHSY3 CD63 GRIN2A NEURL1B ADAMTS6 C2orf72 SYNDIG1 RPH3A STAMBPL1 NOL4 FRMD3 EPHA6 CHST11 CSMD1 PKNOX2 SETD3 PTPN2 ASAP2 TMTC3 CPEB1 PRKG1 L3MBTL4 GRB10 NTRK3 PTCHD4 OSBPL6 GRAMD1B PLA2R1 FBLN7 BRINP1 GRIK3 MBNL1 HSD11B2 CEMIP PLCXD2 MORC4 PRDM2 PKN2 GLIS1 CNTNAP2 MGAT4C PALLD CLIC6 FBXW7 CDH13 SV2C PDE1C ADCY8 CNTN5 ZBTB46 HTR7 PRR5 JAM3 PECAM1 ELAVL2 PCED1B KCNK2 NKAIN3 VAV3 PGBD5 KCNC4 LRRN1 LMO3 GPC6 ZBTB7C CHL1 KLF12 IGSF21 GPRC5B GHR ARPP21 CORO1C GABRA5 RORB DACH1 PTPRO PID1 AP1G2 KCNN2 EFNA5 RBMS3 EPS15 NPFFR1 NBEA TENM3 PTPRM SLC24A4 LARP1B ESR1 ASTN2 ABHD6 PDE4D THSD7B SHISA6 SLC27A2 HTRA1 SYT6 RYR3 NR3C1 ZNF217 TRPM3 MPPED2 TCF4 CSMD3 NPTX1 CEP70 KIAA1549 PAX2 PRKCA GULP1 GABRA3 DOCK2 KCNH5 BBS9 ZNF804A CTBP2 SLIT2 MSI2 SPHKAP ARNT2 FDFT1 CPLX1 NECTIN3 KCNJ3 MAGI1 NETO2 GNG4 AKAP7 FAM135B CHRNA7 RNF130 DCLK3 KCNQ3 PLCB1 IGF2BP2 MYO16 CDIN1 MAN1A1 MOSMO TSPAN2 SMOC1 SLF1 SEMA6D TRPC3 PRKD1 ERBB4 BAZ2B ZNF536 BLTP1 GAD1 PTK2B SLC27A6 GALNT13 LEPR MPP7 TBC1D8B NADSYN1 GAREM1 CCDC3 JAK1 TSHZ2 OPRK1 KIF26B SEZ6L SYNPR RGS17 RGS6 KCND3 CDK14 FRMD4A NCAM2 ATP11A WLS WWC1 OPN3 ANTXR1 IGFBP3 WSB1 SMAD1 NRXN3 HDAC4 DCC ADAMTSL1 KCNT2 DPP6 UBE2E2 CRTAC1 IL12RB2 FMN1 GPC5 OPRM1 NMT2 ABLIM2 GAD2 NIN PDZD2

Column: NIHMS2038999-supplement-15.xlsx-Exc-SKOR2-gene
Genes (75): HDAC9 GRIK3 FDPS PRKG1 LAMA3 CACNA2D3 SEMA3E ROR1 MSI2 GDA DACH1 XKR4 RPS6KA3 CNTN6 HIVEP2 NRXN3 NRP1 SLC7A2 ERBB4 ADARB2 DNER FNDC3A RBMS3 LRRN1 DCLK3 NPPC THRB RIT2 SYT6 RCAN1 KIRREL3 HLF MGAT5 TOX3 MTCL1 ATP8A1 NDST3 RORB SLC24A4 TRPM3 BRINP2 PDZRN3 NYAP2 PKNOX2 EVI5 PDE4D PTK7 GPR137B CHD7 WSB1 CUX2 NECTIN3 CHD5 JAK1 SGCD SYNPR ITGA6 ACOXL VAV3 GAD1 ACER3 INPP4B AJAP1 PLD1 SEZ6L KCNH5 SEMA6D NTN1 NXPH1 GABRG3 NETO1 HECW2 GREM2 STC1 PARD3B

Column: NIHMS2038999-supplement-15.xlsx-Exc-MAF-gene
Genes (231): SMAD3 PLPP3 KCNQ4 GABRA1 ZDHHC14 ADAMTS18 COL27A1 ST6GALNAC5 GCA TOX3 MMD2 ARHGEF17 VAT1L C2CD4C MCTP1 SLIT1 FBXL17 ARGLU1 EFNB2 GRIN2D GABRB2 ADORA1 NPSR1 CPNE8 CADPS2 ANKS1B PENK PAX2 DOCK4 WSCD2 WHRN EPB41L4A TPRG1 DOCK8 VEZT ZBBX STK32A ROBO2 PGM2L1 TAC1 ARPP21 SLC24A3 GRIK1 ERC2 LRP8 DPYD RALYL FREM1 GRIK2 CACNG4 NPTXR ADARB1 DAGLA PLEKHG1 ZNF704 SFXN5 BCL11B SSBP2 RAB3C GNG2 COLEC12 N4BP2 PLEKHA1 CALY MAP7D2 MYRIP KCNH2 NETO2 ALCAM CDH22 TSPAN5 PTH2R GSN TRPS1 ITGAV PHACTR2 CCDC3 FAT4 CDH12 KLHDC8A CCDC50 ARHGAP6 LRRC7 MAF DLG2 ENC1 CFTR KCNC2 B3GALT5 RNF115 RASGRF1 HS6ST1 NPL CMKLR1 PTPN13 KCNA2 GRM5 ADARB2 RGMA VPS13C CACNA1E CDH8 ACACA CHD6 GRID2IP BCL11A PAM ATP2B4 HTRA1 CHST8 CTNNA2 CHST9 AK4 SDC2 GUCY1A1 PLCH1 GALR1 LAMA4 SLC38A4 KCNH7 FRMD3 PLD5 SCPEP1 LRRC4 MAN1A1 COL25A1 CFAP161 PACRG GABRB1 KCND2 KCNK12 CEP112 GLRA2 PTPRR SLC1A1 GOLIM4 ARFGEF3 ANO5 CD82 DPY19L1 MAP3K1 SLCO5A1 ELN RGS8 CSGALNACT1 MPPED1 NKAIN1 SH2B2 NEGR1 OPTN KCNK1 ARHGEF12 TMEM64 PEPD KCTD8 GRIA1 LRBA PRMT8 DTX2 LCORL TNFRSF1B CNTN3 C2CD2 PTPRT LIMCH1 P3H2 CPNE2 CNR1 PIGN SLC6A7 CCDC146 BBX ABHD3 CHD7 MGAT4C RERG NECTIN3 ADCY7 KCNAB3 PDE7B DLG1 ADAM22 CDHR1 HS6ST3 DPP10 PAPPA AKNA RIMS1 KCNK2 RASGRF2 RGS9 THSD7B NAV1 PTPRB NCOA1 PDZRN4 GRM8 DOC2B ARAP2 GABRG3 BAIAP3 MYO1D ARHGAP24 FSTL5 GLCE AGPAT4 LRRN2 STAT5B SFMBT2 CACNG3 LRRTM4 HAP1 ACOT11 TPM1 KCNQ3 KCTD1 ARHGEF28 PRKCA RIPOR2 PLCH2 GADL1 PTPRF CRACR2A SYT9 ANKRD35 EEF2K FGFR1 SLC25A48 KLF3 FAT1 MAMLD1

Column: NIHMS2038999-supplement-15.xlsx-Exc-MAFA-gene
Genes (149): NFASC CALCRL RYR1 PSD3 RYR2 SLC8A1 PDK3 B3GALT5 CYLD SLIT2 FAM135B NMNAT2 GPC5 RHPN1 EDIL3 ADCY8 BCL11A CHRM3 SPATS2L AGBL4 AMOTL1 SETBP1 CABYR GPC6 SLITRK1 NCOA1 VWA8 SCN5A GRIN2B LONRF1 MMD GABRB2 CELF4 SCN4B SLC35G1 SPON1 SH3PXD2A PGCKA1 SRRM4 PDS5B ABCA8 MYT1L VIPR2 CPS1 OPCML PLPPR5 IL1RAPL1 FGFR1 UNC5D SRPX2 UBE2QL1 SLC39A8 PTPRT GRIP1 STAC PDZRN3 DSCAML1 CALN1 DPP6 MYO10 NRXN3 MBNL2 LAMA5 DOK5 COL6A1 PDE7B DGKH ENPP2 CHRDL2 RERE ADAMTSL1 PTPRO PCDH15 CHRM2 RASGRF2 CACNA2D3 ST6GALNAC5 CAP2 METTL24 PENK PDGFRB GPC3 NRIP3 DOCK10 ZNF385B MAOB MYO16 SDK2 SPOCK3 CAMK1D PEX5L DOK6 KLF12 PHLDA1 ATP8A1 PARM1 PLD5 CRY2 ZDHHC22 PLCB1 DGKG RBM17 DDR2 GOLGA4 RBMS1 TSPAN6 THSD4 ADCY2 DPP10 E2F3 TMX3 LRP1B ZBTB20 PTPRR ROBO1 DSEL ARHGAP32 GALNT10 PAH PIEZO2 CRLF1 BCL2L11 KCNAB1 BCL11B PCSK2 FHOD3 MGAT4C SYTL4 TSHZ2 ZMAT4 TMEM163 KCNIP1 VWC2L PTPRB LAMP5 COL6A2 ME1 PKP4 RHOBTB3 CMYA5 COL25A1 FKBP9 SPAG16 KCNC2 TTC39C TMEM132D ANO3 XKR4 RPS6KA2

Column: NIHMS2038999-supplement-15.xlsx-Exc-NTS-gene
Genes (285): RALGPS2 ARL15 PCP4 IL7 KIAA1217 ADCY5 ANKRD55 ASAP1 CHRM2 ATP2B4 AR CDH2 MAP4K5 OPRM1 SLC4A10 CNTN3 CEP85L GRIA4 GABRA2 CACNG4 MCTP1 DGKB ST8SIA6 TMOD1 DAAM1 NLGN1 FRMD5 CCDC6 ADCYAP1R1 LRTM1 SLC12A3 LRRC3B ACACA CHRM3 GPHN VSNL1 DLG1 DOCK10 NIN ELMOD1 KCNAB1 GRM8 IDE LURAP1L PGBD5 SLC6A1 ARHGAP20 TSPAN14 TMEM178A ENTREP2 SV2B EGFL6 NELL1 TBL1XR1 DAAM2 HS6ST3 BACH2 NTS ASTN1 SYNE2 PREP GDAP1 KCND2 ST6GAL1 CIT SAMD4A SIPA1L1 NYAP2 TENM2 PLCH1 GRID1 HOMER2 ZDHHC3 SEMA3E MAGI1 THSD7A SLC8A3 GRIA3 SPAG17 TTC5 SOX11 ESR2 DNAI3 CELF2 EGF CADM1 CADPS2 DSCAML1 SLC35F3 ALPK3 ZFPM2 PTPRO TENM1 TMEM117 POU2F2 SYN2 KCNC2 SGCD KIF26B PCDH9 ZDHHC14 LRP1B HS6ST2 CHL1 DPYSL3 DLG2 PAM TBC1D4 IL12RB2 ANKH PRKG2 LRRTM4 CAMK1D FAM78B CROT PTPRF GRIA2 SDC2 CRTAC1 ADAMTSL1 GRIN3A ITGB8 GALNT17 POPDC1 MAST4 PAX8 EPHB1 TIMP3 DMD FSTL5 SEC24B ABCB4 PCDH8 CALN1 EPB41L2 NETO2 ETS2 CNTN5 TMEM45B DACH2 SLC35D1 EXT1 TGFB2 NPPC PHYHIPL ANO6 GLCE ZBTB44 SLC24A3 MBNL2 ENC1 KIAA1958 PON2 TTC39B TRAF3 PKIA UPF3A SLC35F4 SHC3 GRIK4 NR3C2 PAPSS1 HCN4 TLK1 KIAA0930 HECW1 PTPRT SCN1A ATP2B2 FGFR1 STAC AAK1 MED12L SCG2 KIRREL3 TNS3 CAMK4 ADAMTS16 STAT4 DCLK1 RYR3 GRIA1 MCCC2 ADAM29 PEAK1 SGMS1 OLFM1 CNTNAP2 STAMBPL1 KCTD8 ZBTB40 PPFIA2 TLE1 LGI1 CLSTN2 SMARCA2 ATP2B1 FRY PIP5K1B ZMAT4 NCAM2 MAN1A1 ZNF385B EPHA5 SREBF2 ZNF804B CACNA1G NEDD4L DGKK NXPH1 SGCZ RIPOR2 FRAS1 LIMA1 PLXNA4 PTPRR ZC2HC1A ALK KCNH5 DISP3 SYN3 ST6GALNAC5 HS3ST5 STXBP5 SPHKAP VAV2 SLCO3A1 NIM1K OLFM3 NDST3 TRPM6 FRMD3 CCDC186 BCL11B BCAT1 ETS1 NUDT3 RNF150 AFF3 CMPK2 TMEM131 BCL11A MAP4K3 RYR2 CDH18 CTNNBL1 PCDH15 INF2 MAST1 CSMD2 SLMAP MAGI2 WLS PLPPR1 RPH3A CACNA2D3 PID1 RTN4RL1 MLLT3 ZFYVE9 PTPRE MAOA ADGRL3 TMOD2 DPP10 GNAS GRIK2 MAP3K4 TAF4B TASP1 STIM1 GSG1L CLVS1 CCDC158 CDH4 ANK3 SLC4A8 NRXN3 USP47 KCNMA1 ARL6 ANKRD28 DLGAP2 SMYD3 CEP350
